Paper: PMC12886966
Gene lists read by software from the paper's tables and supplementary files (Rummagene). Names were converted to human gene symbols, whatever the organism studied; row order is not kept.

Column: 41525_2025_Article_547.nxml-Table_2-Candidate_gene
Genes (18): SYT1, SYTL4, SRCAP, DHDDS, HIVEP2, ARID2, ARID1B, SLC6A16, KMT5B, MAOA, CACNA1D, ANKRD11, ALDH18A1, KDM6B, CNOT3, KDM5C, ATP1A3, FRMPD4

Column: 41525_2025_Article_547.nxml-Table_3-Candiate_genes
Genes (13): BRWD3, NRXN1, CLCN4, HNRNPK, CACNA1G, NEXMIF, OTC, SATB1, TRAPPC9, ANKRD11, PLXNA3, BPTF, PHIP

Column: 41525_2025_Article_547.nxml-Table_4-Candidate_gene
Genes (25): ARID1B, CREBBP, NDST1, BAZ2B, PPP2R1A, NPAS1, COL6A1, NVL, FBXO11, KALRN, TOP3B, CACNA1F, TSPAN7, KDM5C, ARHGEF4, SLC6A8, ANK3, NECTIN3, CACNA1G, GRIN2A, TRIP12, PPP2R5D, AKAP10, KMT2C, GLRA1

Column: 41525_2025_547_MOESM2_ESM.xlsx-Table_S6-Unnamed_8
Genes (1533): MMUT, SAMD12, ZNF804A, KMT2C, DDX53, SGSM3, KAT2B, PNPLA2, SUMF1, TRMT10A, LAMA2, LRRC4C, BLM, KCNA1, MYRF, MYH4, BRD4, ANKLE2, ALOX12B, USP30, CCBE1, NDUFS3, RYR1, PMPCA, CACNA1A, HDAC4, NF1, RIMS2, CAVIN1, PRKRA, CRLF1, ITPR1, PIGN, PIGT, MYSM1, ZBTB20, ITGA7, SNX5, BAZ1B, NKX2-1, NAGLU, SLITRK6, B3GLCT, CEP120, INSR, BCR, PDE2A, DIP2A, HMGN1, ADAR, NEK2, MAPK8IP3, TG, DOCK7, SEZ6L2, MANBA, MTHFD1, PHOX2B, ANKS1B, CERT1, GRID2IP, ACSL4, SHANK1, PLEKHG2, KDM4C, MUC4, MTOR, PCDH9, VWA7, LINGO1, PLCH1, CHRNG, DLG1, STXBP5, SMURF1, FGF14, ALDH5A1, AGAP1, KLLN, TMEM240, PLXNB1, NIN, MACF1, UFC1, CADPS, VPS11, MCTP2, PXDN, CDH23, CAPN15, MYO16, FLVCR1, ZNFX1, LAMA1, NCOA1, ASL, DMXL2, EP400, PTCH2, PTPRB, EMC10, GRIK5, ARHGAP32, RBFOX1, MMP2, HERC2, BUB1, GOT2, CTNND2, SARDH, CNNM2, EPHB2, HECW2, ATR, NOTCH1, TAF8, NTRK1, KCNK7, SHANK3, TCOF1, PIGS, RLBP1, CNTNAP5, MAPK3, DMPK, SORCS3, PPP1R15B, NFE2L3, CMIP, AVPR1B, TSPOAP1, PCDHAC1, WWP1, NUP107, ARHGEF2, ERCC2, AGRN, IGF1, PAX1, SLC22A15, COL9A3, CPS1, BRCA1, SORL1, CLP1, COL18A1, PARK7, HNRNPR, GALNT14, NGLY1, PRKD2, IGF1R, MAPK8IP1, DDX59, CLCN3, PCDHA10, CRBN, PPM1B, FOLR1, STS, NCAPD3, TUBG1, ITGB3, TRAPPC11, COG5, RFX7, DNAH17, CENPE, SNRNP200, HCN1, LIPT1, DIS3L2, PCARE, MMADHC, PLPBP, MYLK, MKS1, JRK, RNASEH2A, NINL, FMN2, WARS2, HINT1, DUOX2, PPP2R1A, SETD5, TREX1, SYN2, ERBB2, TBCD, TRRAP, LSS, KPTN, PCDHA6, KDM4B, PRDM12, ALMS1, TAT, ZWILCH, SETBP1, SHQ1, DYNC2LI1, SHMT2, DOCK8, ACE, TGFBR1, MBD3, KMT5B, OCA2, VPS35L, CTSD, ELAVL3, FGFRL1, UBR1, TTC8, MED13, WDFY3, PRKDC, WDR45B, EMC1, CCSER1, XYLT1, SLC6A20, CACNB2, PRPF31, ADSL, INTS1, CDH11, KIAA0753, RALA, POU3F3, ALKBH8, PCDHA8, MTHFR, SUZ12, PRKACA, KMT2D, DHCR24, CDC42BPB, MMP14, ABL2, NAALADL2, PER1, CA8, SLC36A2, OR1C1, GATA4, USH2A, FREM1, DPP4, WDPCP, VPS53, MEGF8, CAPRIN1, MAB21L2, DCHS1, SMARCA2, PACS1, GALNT2, SLX4, SH3RF3, GALNT10, RTTN, CACNA1I, FOXP1, GPR37, FAT1, CCDC91, PGM3, HNRNPK, DSCAM, CRX, SLC6A8, NRXN1, SLC22A9, CECR2, SH2B1, IFT27, NDUFV1, FBXO11, MEGF11, PYCR2, APBA2, PINK1, AP5Z1, SLC29A4, LYST, SUCLA2, TMEM63C, ECHS1, MBD1, FAN1, WDR48, SLC12A5, SLC7A5, NDUFS7, XPNPEP3, LIMK1, ERCC8, RNASEH2B, HCFC1, PRDM16, MCM3AP, KMT2A, TRAK1, SEMA6B, CHD8, LDHD, AGO1, BTRC, ZC3H11A, CHMP2B, CPT2, FHIT, RARB, CDC45, NLGN1, BRWD3, PARD3B, ZNF407, RNF13, BSCL2, THBS1, FCRL6, NOTCH2, NUP85, CNOT2, RELN, CTH, SCARF2, TNIK, SPART, IMPDH1, GAD1, PALB2, CHST2, BIRC6, MBD5, POLG, PPT1, NR1D1, CTNNA3, PEPD, PDE1C, CSGALNACT1, DHX38, SND1, AGMO, NIPBL, SEMA3C, RIT1, HLA-DPB1, TGM6, SRRM2, TBC1D24, ATP6V1E1, GUCA1B, FAT4, SCN9A, IFT122, STT3A, RAI1, PDP1, BCS1L, RAF1, PHF14, BAZ2B, SH3RF1, CANT1, CACNA1G, SLC19A3, QDPR, KIAA0232, TCF20, CDT1, KRT81, LILRB2, NR2E3, DIPK2A, MLYCD, TONSL, PCM1, FRK, EP300, REV3L, B3GALT6, TUSC3, RNF25, PRUNE2, PPFIBP1, SMARCC2, SLC9A9, PDPN, YY1, YEATS2, MCCC1, GIGYF2, AP3B2, MN1, ROBO1, MYH10, DLL1, CCDC88A, GPC6, TBCE, ROBO2, TMEM237, PCDHAC2, FBN1, SLC45A1, NDE1, POR, GALK1, TRIM32, KY, HIVEP3, IYD, CNTNAP4, FAM149B1, VPS13B, CCDC28B, DYM, PCDHA11, SLC6A4, PPP2R5D, UBR5, CEP104, MAOA, ABHD16A, TMCO1, CNTN6, NUDCD2, LRRK1, MAST3, COX15, PCCB, RPGRIP1L, WDFY4, GJA8, SLC38A10, TAF6, DOHH, IL1R2, CTNNA2, GLUD1, OPA1, CDH22, SLC12A2, RNF220, PNPLA7, CACNA1D, ALOXE3, PCDHA4, ZBTB11, DNAJC3, MAG, HDAC6, SLC29A3, BCL11A, SLC12A1, CCDC88C, CCT4, TUBGCP5, IRF2BPL, NXN, SAE1, PTK7, GPC4, TTN, TKT, GPT2, CACNA1B, MIA3, QRICH1, BBS9, FRRS1L, NXF1, CMPK2, EYS, ATP2A2, GRID1, CACNA2D3, TRAPPC9, REEP6, HLA-G, GMNN, NPR2, TRIP12, NAA15, AKAP9, PRKD1, PLXNA3, RBM27, IFIH1, FBLN5, AP1B1, HS3ST5, TNRC6C, ATN1, SPEN, DLGAP2, CUX1, ELN, DNAH3, CSF1R, TMEM106B, LEMD3, DPP6, CTDP1, CPA6, ARVCF, FSCN2, CUX2, IFT172, ILF2, SUPT16H, ADAMTS3, KCNK4, CA6, PHRF1, WDR62, LMNA, DPYSL2, USF3, STAC3, PLA2G6, ADGRL1, ATIC, SLC6A16, ZNF559, COL6A3, TCTN2, SLC18A2, GRIK4, IL1RAPL1, ATP1A3, TBC1D23, SCO2, SYCE1, ABCC8, MORC2, CHKB, TMTC3, SOS2, ABCA7, POMGNT1, OR52M1, DNER, TELO2, AGAP2, ANTXR1, SLITRK5, FGA, KIF1A, ABCA13, NRXN3, ARID2, POLR1B, SUOX, FBXO33, COPB1, SREBF1, ADRA2B, FKRP, ENPP1, CHAMP1, CSMD3, ARHGAP31, ECE1, KALRN, NECTIN3, RERE, MYO9A, TULP1, BTD, CNGB3, DIAPH1, MTSS2, WFS1, POLR1C, CNGA1, NPRL3, MCPH1, BMP1, TUBGCP6, ZBTB7A, HCN4, UBTF, AP1G1, SBF2, OCLN, MLXIPL, TRMT1, GAA, PNPLA6, GTF2IRD1, LONP1, TSC2, EYA1, SLC35A1, TRPM1, SLC39A14, MAPT, IQSEC1, ZNF548, PRPF39, FRMD4A, GPC5, PCDH15, CDCA7, LTBP1, NCAPD2, VWA3B, ALX4, CDK5RAP2, NPAS1, PIGG, SYTL4, LINS1, WWOX, CDK10, ERCC3, ALG1, ABCA4, MPLKIP, UBE3C, KIT, ALDH1L1, SPTBN1, GTF2IRD2, WASF1, RAD51, ATP6V0A2, STRA6, DVL3, D2HGDH, LRP5, TPO, RTEL1, MLC1, WNK3, RHOBTB2, CLASP1, TRAIP, PIGU, TRPV4, CLTCL1, GNPTAB, STARD7, ADGRV1, ZC3H4, SLC1A3, SBF1, CKAP2L, DOCK6, TERF2, MAP1B, GNAS, RPE65, PITX3, ITGA8, ZC3H14, LRRC4, FLNB, FAM111A, KCNJ13, GLB1, CGNL1, EPB41L1, CDK13, FBXO40, LIG3, PLXND1, IQGAP3, CEP57, PTEN, MET, ABCD1, NLRP3, SPTBN2, PSD3, NUP133, LHX1, PCDHA7, MAK, MUC12, AVPR2, MCM4, SMPD1, KNL1, ARHGAP5, CYB5R3, SLC17A5, PCDH12, SCUBE3, HNRNPUL2, CD96, KCNT1, PATJ, MSRA, GLI1, NCKAP5, CC2D2A, VEZF1, GUCY2D, CC2D1A, SLC6A19, TMEM231, HTR3C, GNPAT, SALL1, DCC, DALRD3, SCN3A, PTPRC, PAFAH1B2, NRCAM, HADHA, DCAF17, FGD1, HUWE1, FRMPD4, NTNG1, KDM5B, TK2, PRKCZ, GSS, DNAJC19, NUP155, RUBCN, PISD, EPC2, CADM2, GUF1, GBE1, APC2, KCNJ6, DIXDC1, PGAP2, NTRK2, BRD1, PIBF1, PTPRT, PRMT9, XRCC4, BICDL1, CHD9, CHST14, ZFR, PIGQ, SSRP1, ZBTB18, C2CD3, SCN8A, TBC1D5, CDH2, AP3B1, AHNAK, GMPPA, SYN1, CPLANE1, TBCK, MAN2B1, SAR1B, CEP135, TCN2, PUS7, POLA2, NUS1, FIBP, LIG4, SETD1A, CDC6, CAPN12, CACNA1F, CIT, SKI, CCIN, OTC, LMNB2, EIF4G1, MBD4, BRINP3, DNAJC21, CORO1A, TMPRSS6, UBE4B, ERBIN, STYK1, MGAT2, HDLBP, RREB1, GMPPB, AFG2B, PIDD1, TSHZ3, GJB3, NPC1, KDM5C, DSG4, LRRK2, TMEM43, EMSY, CEP152, HAL, VLDLR, CAMK2G, RAB11FIP5, FANCE, PRORP, RFWD3, MAPRE2, ARFGEF2, TNRC6B, SYT1, NHS, GLI2, ALG2, PI4KA, LRP2, MDGA2, TGIF1, BRIP1, MECOM, TM4SF19, APBB1, NRP2, TBL2, SAMD11, PCDHA13, IQCB1, ARL13B, PIEZO2, PHACTR1, CWF19L1, BPTF, EDEM3, TM9SF4, SPATA7, DNAH10, PDE6A, CNOT3, AMPD2, PCDHA9, ABAT, ACOX2, KCNQ2, CNTN3, FANCM, TOPORS, RP1L1, MED12L, AUTS2, SETD1B, EXT2, PRKCB, NEMF, TBC1D31, EPG5, PLXNA4, LAMB2, IHH, PTCH1, STT3B, TECTA, DISC1, RBM28, GALNT8, DLG2, INPP1, NR3C2, DEAF1, BAIAP2L1, YAP1, PCDHA2, HPD, CTNS, GRIP1, ARHGEF18, PHF12, RNF113A, SETD2, BBS10, GAMT, AFG3L2, PTCHD1, GATA6, CWC27, LNPK, POLR3A, RTN4IP1, CELF2, DNAJC6, UNC79, AFF2, RGS7, CHD7, MYO1E, CDHR1, TIAM1, FBRSL1, SCAF4, SLC25A15, GUSB, COL6A1, DDX23, SEMA5A, CAMTA1, BRAT1, ZNF385B, BCKDK, SUCLG1, ANKRD11, RAC3, SLC26A2, EPHA1, KATNAL1, ANK1, RPGRIP1, UNC5D, EMILIN1, GALNS, YY1AP1, DENR, ASTN2, WDR11, PITRM1, TOP3B, LRP1, WT1, CADPS2, LARP7, JARID2, DNA2, DLAT, IMPG2, LEO1, MYO7A, BCAS3, PPP2R1B, PCNT, TANC2, PGAP1, ERCC1, EVC2, ZFPM2, SMG9, ALDOB, PUS3, GPD2, ALDH18A1, P2RX5, HIRA, PTPN4, NCOR1, SACS, DDHD2, COL13A1, ADA, ANK2, MFRP, FANCI, CLPB, KCNH1, DEPDC5, RALGAPB, OSGEP, SOBP, GIGYF1, MPDZ, SLC1A2, CASK, FUT8, SMARCD1, COL1A2, HERC1, CLIP2, PEX11B, ORC4, KAT6B, ADSS2, ALG9, PEX1, GLIS1, PCCA, INPP5K, SCFD2, NT5C2, ATAD3A, BRF1, FEZF2, SERAC1, DHX16, ERCC4, KDM5A, TAF1C, KYNU, AHDC1, FBLN1, ADCY3, RAD50, PREX1, STIL, SYT17, SURF1, SIX3, AHI1, SNRPB, PEX10, ARSB, ATP7B, DMD, PHYH, ADAT3, NF2, AIMP2, DAG1, CIC, RBBP8, PDHX, AP4E1, NDUFS1, PAX8, LDLR, SLC35B1, CDH15, TMEM138, SATB1, GABRD, SPINK5, TRIM37, ATP13A2, VSX2, ZSWIM6, ARHGEF10, GRIA1, VIL1, SLC1A1, ZIC2, CSMD1, HIVEP2, POLRMT, AGO3, USH1C, VPS41, ESS2, PAH, KMT2E, RET, ZNF292, LSM11, PRPH2, LMBRD1, WNT1, CPAP, B4GALNT1, MBD6, TBX1, ATG7, ANKRD17, ELP4, HECTD4, MOCS1, FANCD2, RANBP2, PRDX1, TAOK2, AMER1, ARFGEF1, RIMS1, DPP10, UNC13A, EPHB1, KCNN2, APC, DUOXA2, DYDC1, IER3IP1, GHR, CRTAP, COQ4, TYMP, ZNF827, SLC2A10, PHIP, RAB23, PPM1D, LDB1, AAAS, BMPR1A, ADARB1, BTAF1, FLCN, STRADA, EHMT1, AKT3, ARSA, EFHC1, GALT, ATP2B3, PIK3R2, B4GAT1, SMARCA4, CD276, KCNQ5, CEP290, MEIS2, EPPK1, PHF21A, LTBP2, CDH8, ROR2, WASHC4, LRBA, CSPP1, RANBP17, ACTN4, DVL1, PMM2, SUFU, KDM6B, FAR1, GRIN2A, ANK3, KATNAL2, BRSK2, CUL3, VPS13D, MASP1, PLAUR, POLA1, SON, PCDHA5, TMEM107, ZBTB24, MMACHC, PRKAR1B, MYOCD, CNTN2, FRAS1, FA2H, SCYL1, CTR9, HYDIN, GJB4, DIP2B, MAPK10, CNR1, TBX2, NUAK1, PCDHGC4, NRXN2, TMEM94, OCRL, IDUA, KIF14, AGA, ACO2, SDCCAG8, NDUFA12, MYH3, PLK4, PRR12, MYH9, CTTNBP2, VPS16, DHDDS, SCN2A, KAT6A, USP9Y, ZNF423, RAPGEF4, RAD51C, CHD5, NAV2, OXTR, PCNA, STXBP1, CACNA1H, TRPC6, GNE, SPG11, MC2R, EXTL3, ALG6, TCTN1, NEGR1, ATL1, SECISBP2, KLF7, MKKS, USP45, DLGAP3, TET3, DYNC1H1, CHRNB3, BBS2, IRX5, PRKN, PRPF6, PDK2, TRAPPC6B, NECAP1, GPR161, SPEG, NVL, NBEA, TIMM50, JMJD1C, PLCB1, COG1, PRMT7, PCDHA12, CPE, CRB1, FLII, SYNJ1, ZNF18, ACTA2, MRPS2, DPP3, FANCC, P4HA2, CLRN1, YWHAG, WDR35, TLK2, SPTAN1, ACOX1, GRIA3, ZNF462, DONSON, PDX1, DAGLA, PDE10A, CHRNA4, GLDC, ZMYM2, ARMC9, BCAS1, BUB1B, ST7, SCN4A, DCDC2, GABRA1, HS2ST1, MARK1, MAP1A, TMEM222, TWIST2, CLCN4, IQSEC2, PHF3, PRKACB, AGBL5, ERBB3, TSPAN7, ERMARD, PIGC, ASS1, TENM3, WDR81, SLC9A7, VDR, LRFN5, TSPAN4, MERTK, INPP5E, TSPAN17, LZTS2, SLC25A27, NDUFAF5, C15orf62, DGCR8, NPHP1, SYBU, UBA2, PRSS12, NPFFR2, CHD3, SRGAP3, UBE4A, GNPTG, SEMA3E, UBN2, TERB2, DHCR7, TOGARAM1, MNT, CD38, CHST3, TNNT1, ALDH4A1, DPYS, INTS6, AMPD1, PLXNA1, AGO2, XPA, CHRNA2, FAM161A, CNTN5, HK1, CEP85L, DPAGT1, HGSNAT, TREM2, RSRC1, CPZ, GRK4, NDUFA5, CACNA1C, GRIK3, MCM7, PCDHA1, DPYD, XPC, ATP8A2, GBA2, ASPM, ATP10A, MED25, VPS13C, NEO1, HNF4A, ZFYVE26, UROC1, MCM6, BRCA2, SHANK2, KIAA1586, ASH1L, RIC1, GPI, MKX, NCDN, TRAPPC2L, PLCD4, CYLC2, SYT14, MRTFB, PRDM13, PROM1, ALG12, EXOC6, UPF2, PGAP3, GRM7, SMG6, IMPG1, SOX4, TMEM218, SOX11, SPECC1L, SASS6, MYT1L, GRM5, CNKSR2, IFT88, MAN2C1, RBPJ, GRIN2D, PUM1, NDUFS4, BBS1, GTF2E2, SAG, PHF2, LAMB1, BUB3, PDZD8, ANO10, RNF135, COPB2, DST, PARN, GFM2, TSHR, NPAS2, ZNF592, KIF13B, BCL11B, TDP1, USH1G, HTR3A, COL6A2, KIAA0586, CHD4, OTUD7A, KCNC3, GABRA2, LCA5, RBP3, TRIM23, KIF1C, MADD, CDH3, PDE6B, BBS12, HEXB, DOCK1, HEPACAM, TAF2, MYO9B, NARS2, HSPG2, KIF7, NTN1, SYNE2, WLS, ZMIZ1, IFT140, LEPR, TAF13, LUZP1, HTT, BICRA, NCAPH2, KIDINS220, POGZ, KCTD13, CASZ1, KCND3, UNC80, SDHA, TGFBR2, SOX5, ABCA10, SZT2, EXOC3, NEXMIF, TRPM6, COL28A1, SLC26A4, PTRH2, CUL7, HTR1B, CNTN4, EXOSC2, TEK, THG1L, MMP23B, DLX6, KIAA1549, NOVA2, CNGB1, AVPR1A, TMEM70, RECQL4, SLC5A5, AGO4, CACNA2D1, TRIO, ZNF699, SYNE1, ADORA3, SNTG2, CHM, ARHGDIA, ACVR1, NAGA, CHMP1A, AGL, RP1, ZNF517, LZTR1, CYP24A1, DPH5, MSR1, TRPS1, THOC6, GRID2, CACNB1, GDA, ARID1B, PIK3CD, UPB1, FLG, KIF15, CADM1, CREBBP, GLRA1, RNF213, CLCNKA, RIPK4, ADH5, ARG1, HAAO, SGSH, GRM1, MYO5A, SRCAP, COMT, LIG1, SLC7A14, TNS2, DNMT3B, MYO5C, RNF38, SLC4A4, RUSC2, PRICKLE2, MCCC2, NDST1, DLGAP1, POLR3B, HEATR3, SASH1, ADAMTS10, ALDOA, NDUFS2, ROM1, ZMYND8, ITSN1, AFF3, COG6, DUSP15, EOGT, FREM2, ADCY5, SCNM1, CUL4B, FCSK, DPM3, AIPL1, ATP1A2, RFT1, KMT2B, AR, PCDH19, CBY1, ABCA2, DHX30

Column: 41525_2025_547_MOESM2_ESM.xlsx-Table_S8-Unnamed_34
Genes (47): SLC6A16, NRXN1, ATP6V0A2, SUCLA2, TCF4, NRXN3, MAN1B1, NECTIN3, WIPI2, DLGAP1, EXOC6B, HIRA, GLRB, SYT1, INSR, KCNN3, NPAS1, RELN, COL6A1, FBXW7, GABRB3, LAMA1, SNTG2, TBC1D5, ATL1, CSF1R, RD3, MPDU1, ANKLE2, NIN, VPS13B, SHOX, IMMP2L, NKAP, OCA2, AHNAK, NF1, MUC4, ESRRB, FGF13, FLI1, RPS6KA2, HAX1, YTHDC2, FSCN2, GPI, CSPP1

Column: 41525_2025_547_MOESM2_ESM.xlsx-Table_S9-Unnamed_19
Genes (16): KDM4B, BRIP1, TBCD, PRKN, ADARB1, XRCC2, MCCC2, KCNQ3, PIGG, MLYCD, LIG4, FMR1, GSS, KIAA1549, KCNC3, PDE6B

Column: 41525_2025_547_MOESM2_ESM.xlsx-Table_S10-Unnamed_14
Genes (14): AASS, SLC22A9, SMC3, KCNQ3, PLAUR, TRIT1, PIEZO2, PIK3R1, AGO2, PDE1C, TXNRD2, GNE, PIGN, GPI

Column: 41525_2025_547_MOESM2_ESM.xlsx-Table_12-Unnamed_6
Genes (52): CREBBP, CACNA1G, FBXO11, NECTIN3, KMT2C, DHDDS, COL6A1, SLC6A16, KDM6B, TOP3B, AKAP10, HIVEP2, NRXN1, PHIP, GRIN2A, NEXMIF, PPP2R5D, SYT1, SYTL4, CLCN4, PLXNA3, BPTF, HNRNPK, ATP1A3, NDST1, SATB1, ARHGEF4, BAZ2B, MAOA, ALDH18A1, CNOT3, PPP2R1A, ANK3, CACNA1D, TRAPPC9, NPAS1, TRIP12, ARID2, KMT5B, CACNA1F, ANKRD11, KALRN, SLC6A8, SRCAP, GLRA1, ARID1B, FRMPD4, TSPAN7, KDM5C, NVL, BRWD3, OTC

Column: 41525_2025_547_MOESM2_ESM.xlsx-Table_S13-Table_S13_Evidence_supporting_the_involvement_in_neurodevelopment_of_genes_affected_by_suggestive_variants
Genes (13): SLC6A16, NPAS1, ARHGEF4, PLXNA3, TOP3B, AKAP10, NECTIN3, ALDH18A1, SYTL4, KALRN, DOCK8, NVL, GLRA1

Column: 41525_2025_547_MOESM2_ESM.xlsx-Table_S14-Unnamed_6
Genes (44): SRCAP, TRAPPC9, ARID2, PHIP, CLCN4, BRWD3, FBXO11, DHDDS, NDST1, BPTF, HIVEP2, CREBBP, PPP2R1A, NEXMIF, KMT5B, COL6A1, MAOA, ARID1B, TRIP12, KDM5C, OTC, PLXNA3, FRMPD4, SYTL4, SLC6A8, PPP2R5D, ATP1A3, ALDH18A1, SATB1, TSPAN7, SYT1, CACNA1F, GRIN2A, ANKRD11, NRXN1, KDM6B, CACNA1G, CACNA1D, KALRN, ANK3, CNOT3, NVL, BAZ2B, HNRNPK

Column: 41525_2025_547_MOESM2_ESM.xlsx-Table_S15-Unnamed_5
Genes (45): FBXO11, SRCAP, DHDDS, CACNA1G, PLXNA3, SYT1, NRXN1, ANK3, OTC, KALRN, BAZ2B, NDST1, KMT5B, GRIN2A, TRAPPC9, CREBBP, CACNA1F, SLC6A8, HNRNPK, KDM5C, CACNA1D, NVL, ALDH18A1, ARID1B, TSPAN7, PHIP, MAOA, KDM6B, BPTF, ANKRD11, TRIP12, BRWD3, NECTIN3, PPP2R1A, HIVEP2, CLCN4, SATB1, CNOT3, SYTL4, ATP1A3, NEXMIF, FRMPD4, PPP2R5D, COL6A1, ARID2

Column: 41525_2025_547_MOESM2_ESM.xlsx-Table_S16-Unnamed_9
Genes (46): HNRNPK, CREBBP, BRCA2, KDM5C, PPP2R5D, BRWD3, ANKRD11, ALDH18A1, KALRN, NRXN1, COL6A1, CACNA1D, HIVEP2, BAZ2B, ARID1B, SYTL4, CACNA1G, PPP2R1A, CACNA1F, NVL, DHDDS, MYBPC3, PLXNA3, ATP1A3, SRCAP, PHIP, TSPAN7, BPTF, KDM6B, TRAPPC9, NEXMIF, CLCN4, SYT1, SLC6A8, MAOA, FRMPD4, GRIN2A, TRIP12, KMT5B, SATB1, CNOT3, ANK3, NDST1, ARID2, OTC, FBXO11
